Gene lists read by software from the paper's tables and supplementary files (Rummagene). Names were converted to human gene symbols, whatever the organism studied; row order is not kept.

Genes (201): ACACB, ACTL6A, ADAM33, ADNP, AGK, ANKS1B, ANO5, AP5M1, APH1A, ARID1B, ARSK, ASAH2, ASB8, ASH1L, ATP10D, ATP1B1, ATRN, BANK1, BBS10, BCL11A, BEND7, BLTP2, BRF2, BRWD1, BTN1A1, C2CD3, CACNA2D3, CASD1, CBX4, CD34, CDC42BPB, CDC42EP4, CHMP2B, CLDN11, CNOT1, CNOT3, COL25A1, CRY1, CSDE1, CSTF2T, CTTNBP2, CUBN, CUL3, DCAF11, DDX3X, DHX29, DIP2A, DIP2C, DLL1, DNAH5, DST, DYNC1I2, DYRK1A, ECM2, EFCAB5, EIF3G, ELOVL1, EPHB2, ETFB, F3, FAM8A1, FAM91A1, FARP1, FBXL5, FCAR, FCRL6, FLG, FOXP1, FREM3, GALNT18, GDPD4, GIMAP8, GMNN, GRIN2B, HCFC2, IQGAP2, ITGA5, ITGB3BP, KDM6B, KIAA0232, KMT2C, KMT2E, KMT5B, L1CAM, LMCD1, LMTK3, LTAP1, LYSMD3, MAPK4, MAPT, MARCO, MARK4, MBD5, MCM5, MED13L, METTL14, MPHOSPH8, MRPL44, MRPS26, MTHFS, MTMR12, MYH10, NAPRT, NAV2, NAXD, NCKAP1, NCOR1, NDUFB5, NFIA, NFKBIL1, NIF3L1, NR2F1, NR3C2, NRXN1, NUAK1, OR2AK2, OSER1, PAMR1, PAX5, PCIF1, PCNX1, PCOLCE, PCYT1A, PDLIM1, PHF2, PHF7, PLXNB1, POGZ, POLRMT, PPM1D, PPP1R15B, PRIM2, PRPF39, PSMG2, PTEN, RAB2A, RAD21, RAD21L1, RAD51AP1, RBBP9, RELCH, RELN, REXO1, RIMS1, RNF168, RNF38, RO60, RPS6KA3, RSU1, S100G, SCD, SCN2A, SCP2, SCUBE2, SERINC5, SETBP1, SETD2, SHANK2, SLC22A15, SLC25A39, SLC7A7, SMAP1, SMARCC2, SMC3, SMG7, SMPD3, SPAG17, SPAST, SPP2, SPRY1, STUM, STXBP1, SYNGAP1, TBC1D23, TBL1XR1, TBR1, TCF3, THSD7A, TNC, TNPO3, TRIM17, TRIP12, TRPM5, TSPAN17, TSR1, TUBGCP4, UBN2, UBR3, UNC80, USP15, VASH1, VCP, WDFY3, ZFAND2A, ZFYVE26, ZMYM2, ZMYND11, ZNF175, ZNF33A, ZNF410, ZNF594
Column: pnas.1802620115.sd01.xlsx-ASD_risk-genes-ASD_risk-genes

Paper: PMC6126750
